Paper: PMC12594832
Gene lists read by software from the paper's tables and supplementary files (Rummagene). Names were converted to human gene symbols, whatever the organism studied; row order is not kept.

Column: 42004_2025_1717_MOESM1_ESM.pdf-41-Enzyme
Genes (8): KMT5A SIRT1 SIRT2 SIRT3 SIRT4 SIRT5 SIRT6 SIRT7

Column: 42004_2025_1717_MOESM4_ESM.xlsx-Table_2-Protein
Genes (2357): AAK1 AATF ABCA2 ABCA5 ABCB1 ABCB9 ABCC11 ABCC3 ABCE1 ABCF1 ABCF2 ACAD11 ACADVL ACD ACLY ACMSD ACP6 ACSL5 ACTA1 ACTA2 ACTB ACTBL2 ACTL6A ACTL7B ACTN2 ACTN4 ACTR8 ADAD1 ADAM18 ADAM33 ADAMTS12 ADAR ADARB1 ADD3 ADGRG6 ADH4 ADNP ADORA1 ADRM1 AFAP1L1 AFAP1L2 AGAP2 AGAP3 AGAP5 AGBL3 AGPS AGXT AHCTF1 AHCY AHNAK AHNAK2 AHSA1 AHSG AIDA AIF1 AIM2 AIPL1 AJUBA AKAP1 AKAP10 AKAP11 AKAP13 AKAP6 AKAP9 AKIRIN1 AKIRIN2 AKR1B1 AKR1B10 AKR1C1 AKR1C3 AKR1C4 AKT1S1 AKTIP ALB ALDH18A1 ALDH1L1 ALDH3A2 ALDH4A1 ALDH8A1 ALDOA ALDOB ALDOC ALG2 ALG9 ALK ALYREF AMOTL1 AMPD3 ANGEL2 ANGPTL2 ANGPTL7 ANKLE2 ANKRD11 ANKRD12 ANKRD27 ANKRD30B ANKRD50 ANKRD52 ANKRD62 ANKS4B ANKZF1 ANLN ANO1 ANO3 ANP32A ANXA1 ANXA11 ANXA13 ANXA2 ANXA3 AP1M1 AP1M2 AP3M1 AP3S1 AP4E1 APC APEH APEX1 API5 APOH APOL2 APPBP2 AQP4 AR ARAP2 ARHGAP1 ARHGAP11A ARHGAP12 ARHGAP17 ARHGAP21 ARHGAP22 ARHGAP23 ARHGAP27 ARHGAP42 ARHGAP44 ARHGEF16 ARHGEF19 ARHGEF2 ARHGEF9 ARID1A ARID1B ARL6IP4 ARPC1B ARPC2 ARPC3 ARPP19 ASB4 ASCC2 ASCC3 ASCL1 ASH1L ASH2L ASL ASNS ASPHD2 ASPM ASS1 ATAD1 ATAD3A ATAD3B ATAD5 ATAT1 ATCAY ATE1 ATG16L1 ATL2 ATL3 ATM ATP1A1 ATP4A ATP5F1B ATP5MG ATP6AP2 ATP6V1A ATP6V1D ATP8B1 ATP9A ATP9B ATR ATRN ATRX AVEN AVIL AVL9 B2M B3GALT1 B4GALNT1 BAG3 BAP1 BARX2 BAZ1A BAZ1B BBS2 BCAR3 BCAT2 BCHE BCKDK BCLAF1 BCOR BDP1 BHMT BICD1 BICRA BIRC6 BLM BLTP1 BLTP2 BLTP3A BLTP3B BLVRA BMS1 BNIP1 BOD1L1 BPTF BRCA2 BRD3 BRD4 BRD9 BROX BRPF1 BRWD1 BRWD3 BSN BSPH1 BTBD16 BTBD9 BTF3 BTF3L4 BUD23 BYSL C11orf42 C19orf47 C19orf53 C1D C1QB C1QBP C1orf116 C2CD3 C2CD4C C3orf49 C4orf33 C5orf34 C6orf132 C8A CABIN1 CACTIN CAD CALML3 CALU CAMK2A CAMK2G CAMKMT CAMSAP1 CAMSAP2 CAND2 CAP1 CAP2 CAPN1 CAPNS1 CAPRIN1 CAPZA1 CARM1 CARMIL1 CARMIL2 CARMIL3 CASK CASKIN1 CASP10 CASP4 CASP7 CASP8AP2 CAST CASZ1 CATSPER2 CATSPERB CAVIN1 CBFA2T3 CBLL1 CBX1 CBX2 CBX3 CBX4 CCAR2 CCDC125 CCDC136 CCDC138 CCDC150 CCDC18 CCDC33 CCDC34 CCDC39 CCDC47 CCDC73 CCDC85C CCDC86 CCDC88A CCL21 CCND1 CCNL1 CCNT1 CCP110 CCT2 CCT4 CCT6A CCT7 CCT8 CD2AP CD302 CD7 CD72 CD74 CD9 CDC14A CDC20 CDC23 CDC37L1 CDC42BPB CDC42BPG CDC42EP1 CDC42EP3 CDC42EP4 CDC5L CDC73 CDCA2 CDCA3 CDCA5 CDH12 CDH6 CDK11A CDK17 CDK5 CDK6 CDK9 CDKL3 CDYL CDYL2 CEACAM8 CECR2 CELF2 CENPC CENPU CEP112 CEP128 CEP131 CEP135 CEP164 CEP170 CEP20 CEP290 CEP350 CEP44 CEP95 CERKL CETN2 CFAP298 CFAP36 CFAP43 CFAP45 CFAP92 CFDP1 CFTR CHAMP1 CHD1 CHD3 CHD5 CHD9 CHERP CHMP2B CHMP4B CHRAC1 CHST3 CILK1 CILP CINP CISD2 CKAP2 CKAP2L CKAP4 CKAP5 CKLF CLASP2 CLCN6 CLHC1 CLMN CLPX CLTA CLTB CLTC CLXN CMAS CMBL CMPK1 CMSS1 CMTR2 CNBP CNGA1 CNOT10 CNOT12 CNPY3 CNTD1 CNTNAP1 CNTRL CNTROB COA3 COBLL1 COG1 COG2 COIL COL11A2 COL27A1 COL4A3 COMMD3 COPG1 COPS5 COX4I1 COXFA4 CPD CPE CPNE1 CPS1 CPSF4 CPT2 CRACD CRACDL CRAMP1 CRAT CRIP1 CRNKL1 CRP CRYAA CRYBB1 CRYBB2 CRYBB3 CRYBG3 CRYGS CS CSNK2B CSPP1 CTCF CTDSPL2 CTNNA1 CTNNB1 CTPS1 CTPS2 CTR9 CTSA CTSE CTTNBP2NL CUBN CUL1 CUL4B CUX2 CWC15 CWC22 CWC27 CXXC1 CYB5B CYB5R1 CYCS CYP27A1 CYP3A7 DAB2 DAG1 DAPK3 DBNL DBT DCAF13 DCAF5 DCDC2 DCHS2 DCLRE1A DCP2 DCST2 DCUN1D5 DDB2 DDHD1 DDHD2 DDN DDR1 DDT DDX1 DDX17 DDX20 DDX21 DDX24 DDX27 DDX31 DDX3X DDX3Y DDX41 DDX42 DDX49 DDX5 DDX50 DDX54 DDX60L DEK DENND1B DENND2B DENND4C DENND6A DEPDC1 DEPDC5 DERPC DES DGAT2 DGKB DGKH DHRS13 DHRS7 DHX15 DHX29 DHX33 DHX38 DHX57 DHX8 DHX9 DIDO1 DIMT1 DIS3 DIS3L2 DISC1 DLD DLG5 DLGAP5 DMAP1 DMRTA1 DMXL1 DNAAF4 DNAH1 DNAH10 DNAH11 DNAH12 DNAH17 DNAH2 DNAH3 DNAH6 DNAH7 DNAH8 DNAJA2 DNAJB2 DNAJB9 DNAJC1 DNAJC12 DNAJC17 DNAJC2 DNAJC21 DNAJC3 DNAJC6 DNAJC7 DNAJC9 DNMBP DNMT1 DNMT3L DNTTIP2 DOCK2 DOCK6 DOCK7 DOCK9 DOK6 DOP1B DOT1L DPM1 DPYD DPYS DPYSL5 DRC9 DRD2 DSG2 DST DTHD1 DTWD1 DTWD2 DUS3L DUSP11 DUSP7 DYNC1H1 DYNC1LI1 DYNC1LI2 DYNC2H1 DYNC2I1 DYNC2I2 DYNLL2 DZIP3 E2F1 E2F7 EBF3 EBNA1BP2 ECRG4 EDC3 EDF1 EDN1 EEA1 EEF1A1 EEF1A2 EEF1G EEF2 EEFSEC EFHD1 EFHD2 EGFR EGLN1 EHBP1L1 EHD2 EHD3 EHD4 EHMT1 EHMT2 EI24 EIF2A EIF2AK2 EIF2AK4 EIF2S1 EIF2S2 EIF3A EIF3D EIF3G EIF3J EIF3M EIF4A1 EIF4A2 EIF4A3 EIF4B EIF4G2 EIF4G3 EIF4H EIF5A ELAC2 ELF3 ELL ELOA ELOA2 ELP1 ELP3 ELP4 EMC3 EME1 EML5 ENO1 ENSA ENTPD6 EOGT EP300 EPB41 EPB41L1 EPB41L2 EPB41L3 EPB41L4B EPC1 EPRS1 EPS15 EPX ERBB2 ERBB3 ERCC5 ERCC6 ERCC6L ERF ERICH3 ESCO2 ESR1 ESS2 ESYT2 ETAA1 ETF1 ETFB ETV7 EVPL EXD2 EXO1 EXOC3 EXOC6 EXOC6B EXOC8 EXOSC10 EYA3 EZH1 EZH2 F2RL3 F3 FABP5 FAM111A FAM111B FAM114A1 FAM114A2 FAM117B FAM193A FAM228A FAM50A FAM50B FANCD2 FANCE FARSB FAT2 FAT4 FBN2 FBRSL1 FBXO42 FBXW11 FEN1 FER1L5 FER1L6 FGD5 FGD6 FGF19 FH FHOD1 FIGNL1 FILIP1 FIP1L1 FKBP14 FKBP3 FKBP8 FKTN FLII FLNA FLNC FLOT1 FLT1 FLYWCH2 FMNL1 FMNL2 FN1 FNDC11 FNDC3B FOCAD FOSL2 FOXM1 FRMD3 FRMD4A FRMD5 FRMPD4 FSAF1 FSCN1 FTSJ1 FTSJ3 FXR1 FZD2 FZD6 G3BP1 GAB2 GALNT2 GALNT6 GANAB GAP43 GAPDH GART GAS2L3 GATAD1 GATAD2A GATAD2B GBA2 GBP1 GBP6 GCFC2 GCN1 GDI1 GDI2 GDPD4 GEMIN5 GFI1 GGA1 GIGYF1 GIGYF2 GIPC1 GIT1 GJB2 GJC1 GLB1 GLCCI1 GLE1 GLI3 GLUD1 GLYR1 GNL2 GNL3 GNL3L GNPDA2 GOLGA3 GOLGA5 GOLGB1 GOSR1 GOT2 GPALPP1 GPATCH1 GPATCH11 GPATCH2 GPATCH4 GPATCH8 GPBP1L1 GPD2 GPKOW GPN1 GPR158 GPX5 GRAMD1A GRIN2A GRK5 GSK3B GSPT1 GSTP1 GTF2E1 GTF2E2 GTF2F2 GTF2H2 GTF2I GTF3C2 GTF3C4 GTF3C5 GTPBP2 GTPBP4 GTSE1 GUCY2C GYG2 H1-0 H1-1 H1-10 H1-2 H1-3 H1-4 H1-5 H1-8 H2AC21 H2AX H2AZ1 H2AZ2 H2BC12L H2BC21 H2BW1 H3-3A H3-4 H3-5 HABP4 HACE1 HADH HARS1 HAUS1 HAUS8 HBA1 HBB HCFC1 HDAC1 HDAC7 HDLBP HEATR5A HEATR5B HECA HECW2 HELLS HELZ HELZ2 HEPHL1 HERC2 HERC6 HEXIM1 HIF1A HINT1 HIPK3 HIVEP2 HJURP HK1 HLA-A HLA-B HMGA1 HMGA2 HMGB1 HMGB2 HMGB3 HMGCL HMGCS2 HMGN1 HMGN5 HNRNPA1L2 HNRNPUL1 HPCAL1 HPRT1 HS3ST5 HS6ST2 HSD11B1 HSD17B11 HSDL2 HSF5 HSP90AA1 HSP90AB1 HSP90B1 HSPA1A HSPA1L HSPA2 HSPA5 HSPA6 HSPA8 HSPA9 HSPD1 HSPE1 HSPH1 HTATSF1 HYCC1 IARS1 IARS2 IBTK ID1 IDH1 IDH2 IDH3G IFI16 IFI44 IFIT2 IFRD2 IGF1R IGF2BP1 IGF2BP2 IK IL16 IL18RAP IL26 ILF2 ILK ILKAP IMMP2L INCENP INF2 INPP4A INPP5A INSR INTS12 INTS7 IPO7 IPPK IQCB1 IQCN IQGAP1 IQGAP3 IQSEC1 IQSEC2 IRF1 IRF8 IRS1 IRS2 IRX3 ISYNA1 ITCH ITIH3 ITIH4 ITLN1 ITLN2 ITPR1 ITPR2 ITPRID2 IWS1 JAKMIP3 JARID2 JMJD1C JMJD6 JPT1 KANK2 KARS1 KAT2B KAT6A KAT7 KATNIP KAZN KCNK18 KCTD3 KDM1A KDM2B KDM3A KDM3B KHDRBS1 KHDRBS2 KHDRBS3 KHNYN KHSRP KIAA1191 KIAA1217 KIAA1671 KIF14 KIF16B KIF18A KIF1C KIF22 KIF26B KIF27 KIF2A KIF2B KIF2C KIF3B KIF3C KIF7 KIFC1 KIN KLC1 KLC2 KLC3 KLF12 KLHL3 KLHL38 KMT2A KMT2C KNL1 KNOP1 KNSTRN KPNA5 KRABD2 KRCC1 KRR1 KRT1 KRT14 KRT15 KRT16 KRT17 KRT18 KRT19 KRT5 KRT74 KRT82 KRT84 KRT86 KYAT3 L3HYPDH LACTB LAD1 LAMA1 LAMA2 LAMA3 LAMB3 LAMP1 LARGE1 LARP4 LARP4B LAS1L LASP1 LATS1 LBR LCN6 LCOR LDB1 LDHA LDHB LDHC LDLRAP1 LEKR1 LEMD2 LENG8 LEO1 LIAT1 LIG1 LIG3 LIG4 LILRB4 LIMCH1 LLGL1 LLGL2 LMO7 LMOD1 LONRF1 LPP LRCH2 LRCH4 LRIF1 LRP1 LRRC31 LRRC40 LRRC42 LRRC59 LRRC7 LRRC8D LRRCC1 LRRFIP1 LRRK1 LRTM3 LUZP1 LUZP2 LYST LYVE1 LZTS2 MACF1 MACROH2A1 MADD MAEA MAGEB6 MAGED1 MAGED2 MAGI3 MAP10 MAP2 MAP2K4 MAP2K6 MAP3K13 MAP3K15 MAP3K2 MAP3K20 MAP4 MAP4K4 MAPK3 MAPK7 MAPKBP1 MARCKS MARCO MAST1 MAST2 MAST4 MASTL MAX MBD1 MCC MCF2L2 MCHR1 MCL1 MCM10 MCM3AP MCM4 MCM6 MCM7 MCRS1 MCTP2 MDH1 MDN1 MECOM MECP2 MED1 MED16 MED27 MED8 MEF2D MELK MEN1 MEPCE MESD METTL15 METTL2A MFHAS1 MFSD6L MGA MGME1 MIB2 MICAL2 MIDEAS MIGA2 MINAR2 MINDY1 MINK1 MIPOL1 MIS18BP1 MISO1 MLLT10 MLLT3 MLXIP MMP11 MON2 MORC1 MORC2 MORC3 MORF4L2 MOV10 MPHOSPH10 MPHOSPH6 MPHOSPH8 MPHOSPH9 MPP2 MPP7 MPRIP MRNIP MRPL30 MRPL35 MRPL39 MRPS30 MRPS5 MRS2 MRTFA MRTFB MSANTD4 MSH2 MSH3 MSH6 MSL1 MSR1 MSRA MST1 MTA1 MTA2 MTBP MTCL1 MTF1 MTF2 MTHFS MTHFSD MTMR4 MTO1 MTPAP MTR MTUS1 MTUS2 MTX3 MYBBP1A MYBPC2 MYCBP2 MYH1 MYH10 MYH11 MYH14 MYH4 MYH7 MYH9 MYLK MYO15A MYO18A MYO1A MYO1B MYO1C MYO1D MYO1G MYO5A MYO9A MYOF N4BP2L2 NAA15 NAA16 NAA25 NAA30 NACA NAPEPLD NASP NAV1 NAV2 NAV3 NBEAL1 NCALD NCAPG NCAPH NCBP1 NCBP2 NCBP3 NCKAP5L NCOA3 NCOR1 NDC80 NDST3 NDUFAB1 NDUFB3 NDUFB7 NDUFS1 NDUFS2 NEB NEBL NECAP1 NECAP2 NEFM NEK1 NEK4 NELFA NETO1 NETO2 NEU3 NF1 NFASC NFATC2IP NFIB NFRKB NFX1 NGLY1 NHEJ1 NHS NHSL1 NHSL2 NHSL3 NIBAN2 NIFK NIPBL NIPSNAP3A NKAPD1 NKRF NKTR NLRC4 NME1 NME3 NNMT NNT NOB1 NOL11 NOL6 NOL7 NOL8 NOL9 NOLC1 NONO NOP14 NOP2 NOP56 NOS3 NOSTRIN NPM1 NPNT NR2F1 NR5A2 NRCAM NRDE2 NRIP1 NRK NRXN3 NSD1 NSD2 NSD3 NSFL1C NSRP1 NSUN5 NT5C3B NUBPL NUCKS1 NUCLEOLIN NUDC NUDT10 NUDT21 NUDT4 NUDT5 NUGGC NUP107 NUP153 NUP160 NUP205 NUP214 NUP50 NUP98 NUSAP1 NWD2 NXF1 NXF2 NYNRIN OAS3 OBI1 OBSL1 ODAD2 ODF2 ODR4 OFD1 OIP5 OLA1 OR10S1 OR1A1 OR1I1 OR2L3 OR6C74 OR6C75 ORC1 ORC4 OSBPL10 OSBPL11 OSBPL1A OSER1 OSR1 OSTM1 OTUD3 OTUD4 OTUD7A OVOL2 P2RX5 P3H2 P4HB PABIR1 PABIR2 PAF1 PAGR1 PAK4 PAN3 PAPOLG PARD3 PARG PARP1 PARP11 PARP14 PARPBP PARVA PATJ PATZ1 PAXBP1 PBXIP1 PCDHB5 PCDHGB4 PCID2 PCLAF PCNP PCYT1A PDAP1 PDCD11 PDE1C PDE4B PDE4C PDE6A PDGFRA PDHA1 PDHX PDIA3 PDIA6 PDLIM7 PDS5B PDXDC1 PEA15 PELO PEX16 PEX2 PFDN1 PFKM PFKP PGAM1 PGBD4 PGM2 PGM2L1 PHACTR2 PHACTR4 PHAX PHB1 PHF10 PHF19 PHF2 PHF20 PHF20L1 PHF3 PHF6 PHF8 PHKG1 PHLDA3 PHLDB2 PHLPP2 PHRF1 PI4K2A PI4KB PIEZO2 PIGN PIK3C2A PIK3C3 PIK3CB PIKFYVE PINX1 PIP4K2A PIP4K2C PIP5K1A PIP5K1B PITPNB PJA2 PKLR PKM PKN2 PLCE1 PLCH1 PLD1 PLD2 PLEKHA1 PLEKHA6 PLEKHG3 PLEKHH2 PLEKHN1 PLK2 PLS3 PML PMS1 PNN PNPT1 POC1B POGK POLA1 POLD3 POLDIP3 POLI POLR1A POLR1B POLR1E POLR2A POLR2B POLR3A POLR3B POLR3E POLRMT POM121 POP4 POP7 POR POT1 POTEE POU2AF2 POU6F1 PPAT PPIA PPIAL4A PPIAL4C PPIB PPIC PPID PPIE PPIF PPIL4 PPIP5K2 PPM1D PPM1G PPP1CA PPP1CC PPP1R10 PPP1R12A PPP1R13B PPP1R13L PPP1R14A PPP1R14B PPP1R14C PPP1R1B PPP1R21 PPP1R26 PPP1R36 PPP1R8 PPP2R3A PPP2R5E PPP4R3A PPWD1 PQBP1 PRAMEF15 PRCC PRDM12 PRDX1 PRDX2 PRDX4 PRDX6 PRKCSH PRKDC PRKG2 PRKRIP1 PRMT3 PRMT6 PRMT7 PROCA1 PRPF3 PRPF31 PRPF38A PRPF6 PRPF8 PRPH PRPS2 PRR11 PRR12 PRR14L PRR3 PRR30 PRRC1 PRRC2A PRRC2C PRUNE2 PSAT1 PSD PSIP1 PSMA1 PSMA6 PSMA7 PSMA8 PSMC4 PSMD11 PSMD3 PSME2 PSME3 PSMG1 PSPC1 PSPH PTGR3 PTPN23 PTPRE PUM3 PURA PUS7L PWP2 QDPR QRFPR QRICH1 QSER1 QTRT2 R3HDM2 RAB11A RAB11FIP1 RAB11FIP2 RAB11FIP5 RAB37 RAB3IP RAB41 RABL3 RAC1 RAC2 RACGAP1 RACK1 RAD50 RAD54B RAD9A RADX RAE1 RAF1 RAI1 RALGAPA1 RALGAPA2 RALGAPB RALGPS2 RALY RAN RANBP1 RANBP2 RANGAP1 RAPH1 RARS1 RASAL1 RASAL2 RASSF4 RAVER1 RBBP6 RBBP7 RBM10 RBM12 RBM15 RBM17 RBM19 RBM20 RBM22 RBM25 RBM26 RBM27 RBM28 RBM33 RBM39 RBM47 RBM5 RBM6 RBM7 RBMX RBMXL1 RBP3 RC3H2 RCC2 RCN1 RDH8 RECQL RECQL4 RECQL5 REEP3 RELL1 REPS1 RESF1 REV3L REXO1 REXO4 RFC1 RFC3 RFC4 RFWD3 RFX5 RFX8 RGPD3 RGPD4 RGS1 RGS11 RHBDF2 RHOA RHOC RHPN2 RIBC1 RIC1 RICTOR RIF1 RIMS2 RIOK1 RIOK2 RIOX1 RIOX2 RIPK2 RLF RMDN2 RMP24 RMP64 RNASE13 RNASEH2A RNF115 RNF123 RNF169 RNF20 RNF213 RNF214 RNF40 RNMT RNPC3 RNPS1 RO60 ROCK2 RPA1 RPL10 RPL13 RPL13A RPL14 RPL17 RPL18A RPL19 RPL21 RPL22 RPL24 RPL26 RPL27A RPL28 RPL29 RPL3 RPL30 RPL31 RPL32 RPL35A RPL36A RPL36AL RPL37 RPL37A RPL3L RPL4 RPL5 RPL6 RPL7 RPL7L1 RPL8 RPLP0 RPLP1 RPLP2 RPS10 RPS11 RPS12 RPS16 RPS17 RPS2 RPS20 RPS21 RPS25 RPS26 RPS27 RPS27A RPS29 RPS3A RPS4X RPS4Y1 RPS7 RPS9 RPSA RPTN RRAGC RRBP1 RRM1 RRP12 RRP1B RRP7A RSL1D1 RTCA RTF1 RTN3 RTRAF RUFY1 RXFP2 RXRG RYBP RYK RYR1 RYR2 S100A6 SACK1B SACK1D SACK1G SACK1H SACM1L SACS SAFB SAFB2 SALL1 SAMD1 SAMD15 SAMD4B SAMD9 SAMD9L SAMM50 SANBR SAP130 SAP30L SARNP SART1 SART3 SAXO5 SAXO6 SBF1 SBF2 SBNO2 SCAF11 SCAMP1 SCAP SCCPDH SCEL SCFD1 SCIN SCLT1 SCLY SCMH1 SCML2 SCN2A SCN7A SCN8A SCYL2 SDCCAG8 SDE2 SDHA SDS SDSL SEC23IP SEC31A SEC31B SEC63 SEH1L SELENOS SEMA3D SEMG2 SENP1 SENP3 SENP6 SENP7 SERBP1 SERPINB12 SERPINB7 SERPINB8 SERPINE2 SERPINF1 SERPINH1 SET SETBP1 SETD1B SETD2 SETDB1 SETDB2 SETMAR SF3A3 SF3B1 SF3B2 SGK3 SGO2 SGPL1 SH2D4A SH3BP1 SH3BP4 SH3BP5 SH3D19 SH3KBP1 SH3PXD2B SHMT2 SHPRH SHROOM3 SIL1 SIN3A SIPA1L1 SIPA1L3 SIRAL2 SIRT1 SKIC3 SKIL SLAIN1 SLAIN2 SLC10A2 SLC12A1 SLC12A2 SLC12A4 SLC20A2 SLC25A1 SLC25A12 SLC25A13 SLC25A3 SLC25A4 SLC25A5 SLC25A6 SLC27A6 SLC28A2 SLC38A2 SLC4A2 SLC5A11 SLC6A14 SLCO4C1 SLF1 SLFN5 SLITRK4 SLK SLTM SLX4 SMAD7 SMARCA4 SMARCAD1 SMARCAL1 SMARCC2 SMARCD1 SMARCE1 SMC2 SMC3 SMC4 SMG1 SMG8 SMG9 SMTN SMTNL2 SMYD2 SNAPC5 SNCG SND1 SNPH SNRNP40 SNTA1 SNTB1 SNTB2 SNU13 SNX14 SNX2 SNX4 SNX5 SNX7 SNX8 SNX9 SOCS7 SOD2 SORCS1 SOWAHB SOWAHC SOWAHD SP100 SPAG1 SPAG17 SPAG7 SPAG9 SPART SPAST SPATA2 SPATA24 SPATA31C2 SPATS2L SPEN SPG11 SPIN1 SPIN2A SPIN3 SPMAP2 SPRED1 SPRR1A SPRY2 SPTAN1 SPTLC1 SPTLC2 SPTLC3 SPTY2D1 SPZ1 SRA1 SRCAP SRCIN1 SRGAP3 SRP14 SRP54 SRPRA SRR SRRM2 SRSF10 SRSF2 SRSF5 SSB SSBP1 SSH1 SSH3 SSRP1 SSX3 SSX7 ST14 ST18 ST3GAL4 ST6GALNAC1 STAG1 STAT3 STEEP1 STIM2 STIP1 STMN1 STOML3 STRBP STRIP1 STUB1 STX16 STX2 STXBP1 STXBP2 STXBP3 STXBP5 SUCLG2 SUGP1 SUGP2 SUMO1 SUMO2 SUMO4 SUPT16H SUV39H1 SUV39H2 SUZ12 SVIL SWI5 SYDE2 SYNCRIP SYNE1 SYNE2 SYNJ1 SYNM SYNPO SYS1 SZRD1 TAAR1 TAB3 TACC1 TACC2 TACC3 TADA3 TAF10 TAF15 TAF6 TAF7 TAF9 TANC1 TANGO6 TARDBP TARS3 TASOR TASOR2 TATDN2 TBATA TBC1D12 TBC1D2 TBC1D26 TBC1D28 TBC1D30 TBC1D5 TBL1X TBL1Y TBL2 TBL3 TCEAL1 TCEAL3 TCERG1 TCF25 TCIM TCOF1 TDRD9 TDRP TEAD1 TEFM TENM2 TENT4B TES TEX10 TEX2 TEX47 TFAM TFE3 TFIP11 TGFB3 THAP9 THOC3 THSD4 THUMPD1 THUMPD2 TIA1 TIAM1 TIAM2 TICRR TIGAR TIGD5 TIGD7 TIMP4 TINF2 TJP2 TKT TLE1 TLE3 TLR1 TMA7 TMC5 TMEM200B TMEM207 TMEM214 TMEM268 TMF1 TMPO TMSB10 TMSB4X TNIP3 TNK1 TNNI3 TNRC18 TNRC6A TNRC6B TOP1MT TOP2A TOP2B TOPAZ1 TOPBP1 TP53I11 TPD52L1 TPD52L2 TPI1 TPM1 TPM2 TPM3 TPM4 TPP2 TPPP TPR TPT1 TPX2 TRABD2A TRAF3 TRAF7 TRAK2 TRANK1 TRAPPC5 TRDN TREX1 TRIM16 TRIM21 TRIM25 TRIM29 TRIM34 TRIM35 TRIM48 TRIM49 TRIM49B TRIM55 TRIM7 TRIM71 TRIP11 TRIP12 TRIP6 TRIR TRMT10C TRMT1L TRMT6 TRPA1 TRPM1 TRPS1 TRRAP TSC2 TSEN34 TSPAN6 TSPOAP1 TSPYL2 TSPYL5 TSR1 TTC7B TTC9 TTF1 TTK TUBA1A TUBA1B TUBA3C TUBA4A TUBA8 TUBAL3 TUBB TUBGCP4 TUFM TULP4 TXN TXNDC5 TXNRD1 TYW1 TYW1B U2AF1 U2AF2 U2SURP UACA UBA1 UBA3 UBA52 UBAP2L UBB UBE2C UBE2E2 UBE2K UBE2M UBL5 UBN1 UBN2 UBR3 UBTF UBXN2B UBXN4 UBXN6 UGGT2 UHRF1 UIMC1 UNC13B UPF2 UQCRC2 URB1 URGCP USP11 USP15 USP20 USP3 USP32 USP36 USP39 USP54 USP6NL USP7 USP8 UTP11 UTP14A UTP14C UTP20 UTP3 UTRN UVRAG VAPA VAPB VASH1 VASP VAV3 VCAN VCP VCPIP1 VCX VDAC1 VDAC2 VEZT VPS13A VPS13B VPS13C VPS45 VPS4A VRK1 VRK2 VWA5B1 WAC WAPL WASHC4 WASHC5 WBP11 WBP4 WDHD1 WDR12 WDR24 WDR25 WDR36 WDR43 WDR5 WDR70 WDR74 WDR82 WDR87 WDR89 WIPF2 WIPI1 WIZ WNK4 WNT2 WNT9B XDH XRN2 YAF2 YAP1 YKT6 YLPM1 YTHDC2 YY1 ZBED11 ZBED6 ZBTB16 ZBTB2 ZBTB35 ZBTB38 ZBTB42 ZBTB49 ZBTB7B ZBTB8A ZC3H11A ZC3H13 ZC3H14 ZC3H18 ZC3H8 ZC3HAV1 ZC4H2 ZCCHC7 ZDBF2 ZDHHC1 ZDHHC17 ZDHHC5 ZDHHC8 ZFC3H1 ZFP2 ZFP91 ZGPAT ZHX3 ZKSCAN3 ZMIZ1 ZMIZ2 ZMYM3 ZMYM4 ZNF106 ZNF121 ZNF133 ZNF143 ZNF148 ZNF211 ZNF224 ZNF232 ZNF24 ZNF280C ZNF318 ZNF319 ZNF326 ZNF337 ZNF366 ZNF394 ZNF41 ZNF414 ZNF436 ZNF442 ZNF443 ZNF449 ZNF45 ZNF462 ZNF469 ZNF48 ZNF483 ZNF484 ZNF491 ZNF507 ZNF512 ZNF512B ZNF513 ZNF518A ZNF518B ZNF532 ZNF551 ZNF560 ZNF594 ZNF598 ZNF616 ZNF618 ZNF644 ZNF670 ZNF703 ZNF707 ZNF713 ZNF749 ZNF780A ZNF792 ZNF8 ZNF804A ZNF804B ZNF81 ZNF821 ZNF843 ZNF846 ZNF92 ZNHIT6 ZRANB2 ZRANB3 ZSCAN21 ZSCAN32 ZSCAN5A

Column: 42004_2025_1717_MOESM5_ESM.xlsx-Table_3-Gene
Genes (314): ABCB1 ACTA1 AFAP1L1 AGFG1 AHCTF1 AHCY AHNAK2 AKAP11 ALDH3A2 ALDH4A1 ALDOA ALDOC AMPD3 ANXA2 APC APPBP2 ARHGAP31 ARID5B ASCC3 B3GALT1 BAZ1B BRCA2 C19orf53 CAPZA1 CARMIL1 CASP4 CASZ1 CBX3 CCDC125 CCP110 CCT6A CDC73 CDK17 CDYL CEBPZ CEP170 CERKL CFAP92 CHD5 CILP CKAP4 CKLF COL11A2 CPD CRYAA CTPS1 DAG1 DDN DDX3X DIAPH1 DNAH17 DNAH3 DNAH8 DNAJC3 DNMBP DPF2 DRD2 EBF3 ECRG4 EGFR EHMT1 EIF3A EIF4E EIF4G1 ELL ELP4 ENO1 EOGT EPHX1 EPRS1 ERCC6 ERCC6L ESS2 EZH2 FAM228A FAM50A FAT2 FBN2 FBRSL1 FBXO38 FEN1 FLNB FLNC FOCAD FOSL2 FUS GAPDH GLI3 GPATCH8 GPBP1L1 GPKOW GRK5 GSK3B GTF2I GTSE1 H1-0 H1-10 H1-2 H1-3 H1-4 H1-5 H1-8 H2AZ2 H2BC3 H3-3A H3-4 H3C1 H4C1 HBA2 HJURP HMGA1 HMGN1 HNRNPA1 HNRNPC HNRNPR HNRNPU HSPA8 HSPE1 HTR6 IGF2BP2 IL16 IMMP2L IQGAP3 IRS2 JPT2 KAT2B KAT6A KHDRBS1 KHSRP KIF18A KIN KRT18 KRT74 LACTB LARGE1 LAS1L LCOR LGALS8 LPP LRIF1 LTBP4 MAGEA1 MAGEA4 MAP2 MAP2K4 MAP4 MAPK3 MAPRE1 MCHR1 MCM10 MCM4 MED14 MESD MIB2 MICU1 MLLT3 MON2 MRPL30 MSANTD4 MSR1 MTA1 MTBP MTF2 MTMR4 MYH10 MYH11 MYH14 MYO15A MYO1A NAA25 NACA NCAPH NCBP2 NDUFB3 NGLY1 NHEJ1 NOP14 NOSTRIN NR2F1 NR5A2 NRDE2 NSD2 NSD3 NUCKS1 NUCLEOLIN NUGGC NUMB NUP153 NUSAP1 ODAD2 ODF2 OIP5 OSBPL11 PA2G4 PABPC4 PARVA PCLAF PDAP1 PDIA3 PDS5B PHAX PHF6 PIP4K2A PIP4K2C PIP5K1B PKP1 PKP2 PLEC PNPT1 POLDIP3 POLR1B POP7 PPP1R13L PPP1R14B PPP1R14C PPP1R1B PRKAG2 PRKDC PRR11 PSMD11 PUM3 RBM12 RBP3 RC3H2 REV3L REXO1 RHOA RHOC RIBC1 RICTOR RIMS2 RNF123 RPA1 RPL24 RPL26 RPL3 RPL32 RPL3L RPL5 RPL7 RPS17 RPS27 RPS27A RPS4X RPS4Y1 RSL1D1 RUFY1 SEC23IP SETBP1 SH3BP1 SH3D19 SH3PXD2B SHPRH SLC12A1 SLC28A2 SLCO4C1 SLITRK4 SLX4 SNRPN SNU13 SOCS7 SPAG17 SPAG7 SPART SPATA2 SRCIN1 SRP14 SRSF12 STK39 STRIP1 SUMO1 SUMO2 SUV39H1 SYNCRIP TAF6 TASOR TENT4B THAP9 TIMP4 TMEM132A TMF1 TMPO TNNI3 TPR TRANK1 TSR1 TTN TUBA8 TXNDC5 UACA UBB UBE2E2 UGGT2 UPF2 URB1 URGCP USP32 VAPA VCP WDR87 WIZ WNT2 WNT9B YTHDC2 YY1 ZC3H18 ZFC3H1 ZGRF1 ZNF443 ZNF449 ZNF462 ZNF518B ZNF644 ZNF707

Column: 42004_2025_1717_MOESM5_ESM.xlsx-Table_3-Protein
Genes (274): ABCB1 ACTA1 AFAP1L1 AHCTF1 AHCY AHNAK2 AKAP11 ALDH3A2 ALDH4A1 ALDOA ALDOC AMPD3 ANXA2 APC APPBP2 ASCC3 B3GALT1 BAZ1B BRCA2 C19orf53 CAPZA1 CARMIL1 CASP4 CASZ1 CBX3 CCDC125 CCP110 CCT6A CDC73 CDK17 CDYL CEP170 CERKL CFAP92 CHD5 CILP CKAP4 CKLF COL11A2 CPD CRYAA CTPS1 DAG1 DDN DDX3X DNAH17 DNAH3 DNAH8 DNAJC3 DNMBP DRD2 EBF3 ECRG4 EGFR EHMT1 EIF3A ELL ELP4 ENO1 EOGT EPRS1 ERCC6 ERCC6L ESS2 EZH2 FAM228A FAM50A FAT2 FBN2 FBRSL1 FEN1 FLNC FOCAD FOSL2 GAPDH GLI3 GPATCH8 GPBP1L1 GPKOW GRK5 GSK3B GTF2I GTSE1 H1-0 H1-10 H1-2 H1-3 H1-4 H1-5 H1-8 H2AZ2 H2BC21 H3-3A H3-4 HBA1 HJURP HMGA1 HMGN1 HSPA8 HSPE1 IGF2BP2 IL16 IMMP2L IQGAP3 IRS2 KAT2B KAT6A KHDRBS1 KHSRP KIF18A KIN KRT18 KRT74 LACTB LARGE1 LAS1L LCOR LPP LRIF1 MAP2 MAP2K4 MAP4 MAPK3 MCHR1 MCM10 MCM4 MESD MIB2 MLLT3 MON2 MRPL30 MSANTD4 MSR1 MTA1 MTBP MTF2 MTMR4 MYH10 MYH11 MYH14 MYO15A MYO1A NAA25 NACA NCAPH NCBP2 NDUFB3 NGLY1 NHEJ1 NOP14 NOSTRIN NR2F1 NR5A2 NRDE2 NSD2 NSD3 NUCKS1 NUCLEOLIN NUGGC NUP153 NUSAP1 ODAD2 ODF2 OIP5 OSBPL11 PARVA PCLAF PDAP1 PDIA3 PDS5B PHAX PHF6 PIP4K2A PIP4K2C PIP5K1B PNPT1 POLDIP3 POLR1B POP7 PPP1R13L PPP1R14B PPP1R14C PPP1R1B PRKDC PRR11 PSMD11 PUM3 RBM12 RBP3 RC3H2 REV3L REXO1 RHOA RHOC RIBC1 RICTOR RIMS2 RNF123 RPA1 RPL24 RPL26 RPL3 RPL32 RPL3L RPL5 RPL7 RPS17 RPS27 RPS27A RPS4X RPS4Y1 RSL1D1 RUFY1 SEC23IP SETBP1 SH3BP1 SH3D19 SH3PXD2B SHPRH SLC12A1 SLC28A2 SLCO4C1 SLITRK4 SLX4 SNU13 SOCS7 SPAG17 SPAG7 SPART SPATA2 SRCIN1 SRP14 STRIP1 SUMO1 SUMO2 SUV39H1 SYNCRIP TAF6 TASOR TENT4B THAP9 TIMP4 TMF1 TMPO TNNI3 TPR TRANK1 TSR1 TUBA8 TXNDC5 UACA UBB UBE2E2 UGGT2 UPF2 URB1 URGCP USP32 VAPA VCP WDR87 WIZ WNT2 WNT9B YTHDC2 YY1 ZC3H18 ZFC3H1 ZNF443 ZNF449 ZNF462 ZNF518B ZNF644 ZNF707

Column: 42004_2025_1717_MOESM11_ESM.xlsx-Table_9-Gene_Name
Genes (1195): AATF ABCA5 ABCB1 ABCC3 ABCE1 ABCF1 ABCF2 ABLIM1 ACMSD ACSL5 ACTA1 ACTB ACTL6A ACTR8 ADAMTS12 ADARB1 ADD3 ADNP ADRM1 AFAP1L1 AFAP1L2 AFDN AGXT AHNAK AHNAK2 AIDA AIF1 AKAP11 AKAP6 AKAP8 AKR1B1 AKT1S1 AKTIP ALB ALDH3A2 ALDOA ALYREF AMOTL1 AMPD3 ANKLE2 ANKRD11 ANKRD12 ANKRD30B ANKZF1 ANXA13 ANXA2 APEX1 API5 APOH APPBP2 AR ARAP2 ARHGAP1 ARHGAP11A ARHGAP12 ARHGAP21 ARHGAP22 ARHGAP23 ARHGAP32 ARHGEF9 ARID1B ARL6IP4 ARPC2 ASCC3 ASH1L ASPM ASS1 ATAD5 ATE1 ATP4A ATP5MG ATP6V1D ATP8B1 ATP9A ATP9B ATR ATRX AVEN BAP1 BAZ1B BAZ2A BCAT2 BCLAF1 BCOR BDP1 BIRC6 BLTP2 BLVRA BMS1 BPTF BRCA2 BRD3 BRD4 BRD9 BROX BRPF1 BRWD1 BRWD3 BSN BTF3 C3orf49 C5orf34 CALD1 CAMK2A CAMK2D CAMK2G CAMKMT CAP1 CAPRIN1 CAPZA1 CARMIL1 CARMIL3 CASK CASP8AP2 CAST CBLL1 CBX1 CBX2 CBX3 CBX5 CCDC18 CCDC39 CCDC86 CCDC88A CCL21 CCNT1 CCT2 CCT4 CCT6A CCT7 CD2AP CDC14A CDC37L1 CDC42EP3 CDC5L CDC73 CDCA2 CDKL3 CEBPZ CENPC CENPU CEP128 CEP131 CEP164 CEP290 CEP350 CEP57L1 CERKL CFAP36 CFAP43 CFAP92 CFDP1 CFL1 CFL2 CGAS CHAF1A CHAMP1 CHD1 CHD3 CHD5 CHD9 CHMP2B CIC CKAP2 CKAP2L CKAP5 CKLF CLHC1 CLTA CLTB CLTC CMBL CNGA1 CNN2 CNN3 CNOT12 CNTRL COA3 COIL COPS5 CORO2A COX4I1 COXFA4 CPS1 CPSF4 CPT2 CRACD CRACDL CRIP1 CRIP2 CRYBG3 CSNK2B CSPP1 CTCF CTPS2 CTR9 CTTN CUL1 CUL4B CWC27 CXXC1 CYCS DAB2 DBNL DCLRE1A DCUN1D5 DDB2 DDX20 DDX23 DDX27 DDX31 DDX49 DDX5 DDX54 DDX60L DEK DENND2B DEPDC5 DGKB DHCR24 DHRS7 DIAPH1 DIAPH3 DIMT1 DIS3 DLD DLG5 DMXL1 DNAAF4 DNAH10 DNAH11 DNAH2 DNAH3 DNAH6 DNAH7 DNAH8 DNAJC17 DNAJC21 DNAJC3 DNAJC7 DNAJC9 DNMBP DNMT1 DOCK7 DOK6 DOT1L DPF2 DPYD DSP DST DTHD1 DTWD2 DYNC1H1 DYNLL2 DZIP3 EBF3 EDN1 EEF1A1 EEF1A2 EEF1G EEF2 EFHD2 EFL1 EGFR EHD2 EHD3 EHD4 EHMT1 EHMT2 EIF2AK4 EIF2B1 EIF2S2 EIF3A EIF3G EIF3J EIF4A1 EIF4A2 EIF4G1 EIF4G2 EIF5A ELF3 ELL ELOA ELOA2 EML5 ENO1 ENSA EP300 EPB41 EPB41L1 EPB41L2 EPB41L5 EPC1 EPS15 ERBB3 ERCC5 ERCC6 ESCO2 ESR1 ESYT2 ETFB ETV7 EXOSC10 EXPH5 EZH1 EZH2 EZR FAM111A FAM111B FAM114A2 FAM193A FAM228A FAM50A FANCD2 FARSB FBXO42 FBXW11 FEN1 FER1L6 FERMT3 FGD5 FGD6 FIGNL1 FILIP1 FLNB FLYWCH2 FNDC3B FOXM1 FRMD3 FRMD4A FSAF1 FTSJ3 FUS FZD6 GAPDH GATAD2A GBP1 GCN1 GDI2 GEMIN5 GFI1 GGA1 GIGYF1 GLE1 GLUD1 GNL2 GNL3 GNL3L GNPDA2 GPATCH1 GPATCH4 GPATCH8 GPR158 GRAMD1A GRIN2A GRK5 GSK3B GSPT1 GSPT2 GTF2E1 GTF2E2 GTF2H2 GTF2I GTF3C2 GTF3C5 GTPBP4 H1-0 H1-10 H1-2 H1-3 H1-4 H1-5 H1-8 H2AC11 H2AC12 H2AC17 H2AC20 H2AC21 H2AC8 H2AZ2 H2BC1 H2BC12 H2BC12L H2BC14 H2BC18 H2BC26 H2BC3 H2BC8 H3-3B H3-4 H3-5 H3C1 HADH HARS1 HAUS1 HDAC1 HDGFL2 HECA HELLS HELZ2 HERC2 HINT1 HIPK3 HIVEP2 HJURP HMGA1 HMGA2 HMGB1 HMGB3 HMGCS2 HMGN1 HNRNPA1 HNRNPA2B1 HNRNPC HNRNPCL1 HNRNPD HNRNPDL HNRNPF HNRNPH1 HNRNPR HNRNPU HNRNPUL1 HS6ST2 HSD11B1 HSD17B11 HSP90AA1 HSP90AB1 HSP90B1 HSPA1A HSPA4 HSPA5 HSPA8 HSPA9 HSPD1 HSPE1 HSPH1 IARS2 IBTK IFI16 IFRD2 IGF2BP2 IK IL18RAP IL26 ILF3 ILKAP IMMP2L INCENP INF2 IPO7 IPPK IQCB1 IQCN IQGAP1 IRS1 ISYNA1 ITLN2 ITPR1 ITPR2 ITPRID2 IWS1 JMJD1C KANK2 KAT14 KAT2B KAT6A KCNK18 KCNQ2 KCTD3 KDM3B KDM4A KDM4C KHDRBS1 KIF18A KIF27 KIF2A KIF2B KIFC1 KIN KLC1 KLC2 KLF12 KMT2A KMT2B KMT2C KMT2D KNL1 KNOP1 KRABD2 KRCC1 KRR1 KRT14 KRT17 KRT18 KRT8 KRT82 KYAT3 LACTB LAMA2 LARP1 LAS1L LASP1 LBR LDB1 LDB2 LDHA LDHB LEMD2 LEO1 LIAT1 LIG3 LIG4 LLGL1 LLGL2 LMO7 LRCH4 LRP1 LRRC31 LRRC42 LRRC59 LRRFIP1 LRRK1 LRTM3 LYST LYVE1 MACF1 MACROH2A1 MAEA MAGEA1 MAGEB6 MAGED2 MAP1S MAP2K4 MAP4 MAPK7 MAPRE1 MAPT MARCKS MASTL MBD1 MCM10 MCM4 MCTP2 MDN1 MECOM MECP2 MED1 MED16 MED27 MED8 MEN1 METTL2B MIB2 MICALL1 MIDEAS MINK1 MIS18BP1 MISO1 MKI67 MON2 MORC1 MORC2 MPHOSPH6 MPHOSPH8 MPP7 MRNIP MRPL35 MRPL39 MRS2 MRTFA MRTFB MSH3 MSH6 MSL1 MTA1 MTA2 MTDH MTF2 MTHFSD MTMR4 MTR MYB MYBBP1A MYBPC2 MYH1 MYH10 MYH11 MYH14 MYH4 MYH7 MYH9 MYO15A MYO18A MYO1A MYO1B MYO1C MYO1D MYO1G MYO5A MYO9A MYOCD MYOF NAA15 NAA16 NAA25 NACA NAT10 NAV3 NCAPH NCBP1 NDC80 NDUFB3 NDUFB7 NEB NEBL NEK1 NEK4 NF1 NFIB NFRKB NFX1 NGLY1 NHEJ1 NIBAN2 NIFK NIPBL NIPSNAP3A NKAPD1 NKRF NKTR NLRC4 NME2 NOA1 NOL7 NOL8 NOL9 NOLC1 NONO NOP14 NOP56 NOSTRIN NPM1 NPNT NR5A2 NRDE2 NRIP1 NRK NSD1 NSD2 NSD3 NSFL1C NSUN5 NUCKS1 NUCLEOLIN NUDT10 NUDT11 NUDT21 NUDT4 NUDT5 NUFIP2 NUGGC NUP107 NUP205 NUP50 NUP98 NUSAP1 NXF1 OBI1 ODAD2 ODF2 ODR4 OR6C74 ORC1 OSBPL1A OSER1 OSTM1 OTUD7A OXSR1 P2RX5 PA2G4 PABPC1 PABPC4 PAGR1 PAK4 PARP1 PARP14 PARPBP PAXBP1 PBRM1 PBXIP1 PCID2 PCLAF PCNP PDAP1 PDCD11 PDE1C PDIA6 PDLIM7 PELO PFKM PFKP PGM2 PHACTR2 PHACTR4 PHB1 PHF10 PHF19 PHF2 PHF20 PHF20L1 PHF3 PHLDB2 PHRF1 PI4K2A PIEZO2 PINX1 PIP4K2A PIP4K2C PJA2 PKLR PKMYT1 PKN2 PKP4 PLCH1 PLD1 PLD2 PLEC PLK2 POLA1 POLD3 POLDIP3 POLR1A POLR1B POLR2A POLR2B POLR3A POLR3E POLRMT POM121C POP4 POP7 POT1 POTEE POU5F1 PPAT PPFIBP1 PPIA PPIB PPIF PPIL4 PPIP5K2 PPM1D PPM1G PPP1R10 PPP1R12A PPP1R14A PPP1R14B PPP1R21 PPP1R26 PPP2R3A PPP2R5E PRAMEF4 PRAMEF5 PRDM12 PRDX1 PRDX2 PRDX6 PRKDC PROCA1 PRP4K PRPF3 PRPF31 PRPF8 PRR14L PRRC2C PRSS3 PSAT1 PSD PSMA8 PSMD11 PSME3 PSPC1 PTGES3 PUM1 PUM3 PURA PURB QRFPR QSER1 RAB37 RAC1 RAD50 RAD54B RAE1 RAI1 RALGAPA2 RAN RANBP2 RAPH1 RASAL2 RBBP6 RBBP7 RBM12 RBM17 RBM19 RBM20 RBM22 RBM25 RBM26 RBM27 RBM28 RBM39 RBM5 RBMX RCC2 RECQL RECQL4 REEP3 RELA RESF1 REV3L REXO1 REXO4 RFC1 RFC4 RFX5 RFX8 RGPD1 RGPD8 RHPN2 RIC1 RIF1 RIOX2 RLF RMP24 RMP64 RNF115 RNF123 RNF213 RNF40 RNMT RNPS1 RO60 RPL10 RPL10L RPL13 RPL13A RPL14 RPL17 RPL18A RPL19 RPL21 RPL22 RPL23 RPL24 RPL26 RPL26L1 RPL27A RPL29 RPL3 RPL30 RPL31 RPL32 RPL36A RPL36AL RPL37 RPL37A RPL3L RPL4 RPL5 RPL6 RPL7 RPL7L1 RPL8 RPS11 RPS12 RPS17 RPS2 RPS20 RPS21 RPS25 RPS26 RPS27 RPS27A RPS29 RPS3A RPS4X RPS4Y1 RPS6 RPS7 RPS9 RRP1B RSL1D1 RTCB RTF1 RYR2 SACS SAFB2 SAMD1 SANBR SAP130 SAP30L SART3 SBF1 SBNO2 SCAF1 SCAF11 SCFD1 SCN2A SCN7A SDAD1 SDS SEC31A SEC63 SELENOS SEMA3D SENP6 SEPTIN9 SETBP1 SETD1B SETD2 SETDB1 SETX SF1 SF3B1 SF3B2 SFPQ SGO2 SH3BP1 SH3BP5 SH3GL1 SH3PXD2B SHMT2 SHPRH SIL1 SIN3A SIPA1L3 SIRAL2 SLC12A1 SLC12A2 SLC12A4 SLC25A1 SLC25A13 SLC25A4 SLC25A5 SLC25A6 SLC28A2 SLF1 SLFN5 SMAD7 SMARCA4 SMARCAL1 SMARCE1 SMC1A SMC2 SMC3 SMG8 SMN2 SMTN SNAPC5 SNPH SNRNP200 SNRNP70 SNRPA1 SNRPE SNTA1 SNTB1 SNU13 SNX14 SNX4 SNX5 SOCS7 SOD2 SORCS1 SP100 SPAG1 SPAG17 SPATA31C2 SPATS2L SPEN SPG11 SPIN2B SPIN3 SPMAP2 SPTAN1 SRCAP SREBF1 SRGAP3 SRP14 SRRM2 SSB SSH1 SSRP1 ST14 STAT3 STEEP1 STIM2 STIP1 STK39 STMN1 STRBP STRIP1 STUB1 STXBP3 STXBP5 SUGP1 SUGP2 SUMO1 SUMO2 SUMO4 SUPT16H SUV39H1 SUV39H2 SUZ12 SWI5 SYDE2 SYNCRIP SYNE1 SYNE2 SYNGAP1 TAAR1 TADA3 TAF15 TAF9 TASOR TBATA TBC1D28 TCERG1 TCF25 TCIM TCOF1 TCP1 TDRD9 TENT4B TES TEX10 TFAM THRAP3 THUMPD1 THUMPD2 TIAM1 TIAM2 TIGD5 TIMP4 TKT TLN1 TMA7 TMEM214 TMF1 TMPO TMSB10 TNNI3 TNRC18 TNRC6A TNRC6B TOM1L1 TOP2A TOP2B TOPBP1 TP53 TP63 TPD52L2 TPM2 TPPP TPX2 TRANK1 TRDN TRIM25 TRIM34 TRIM35 TRIP12 TRIR TRMT6 TRPA1 TRPM1 TRPM7 TRPS1 TRRAP TSR1 TTC7B TTF1 TTK TTN TUBA1A TUBA4A TUBA8 TUBB TULP4 U2AF1 U2SURP UACA UBA1 UBA2 UBAP2L UBB UBE2E2 UBE2M UBL5 UBN1 UBN2 UBTF UGGT2 UHRF1 UNC13B UQCRC2 URB1 URI1 USP10 USP11 USP20 USP32 USP36 USP54 USP6NL USP7 UTP11 UTP14A UTP14C UTP20 UTRN UVRAG VCP VIM VPS13A VPS13C VRK2 VWA5B1 WAC WASHC4 WBP11 WDHD1 WDR12 WDR25 WDR36 WDR5 WDR70 WDR74 WDR87 WIZ WNT2 XRCC5 XRCC6 YAF2 YTHDC2 YY1 ZBED6 ZBTB2 ZBTB35 ZBTB42 ZBTB49 ZBTB8A ZC3H11A ZC3H13 ZC3H14 ZC3H18 ZC3H8 ZCCHC7 ZDBF2 ZFC3H1 ZFP2 ZFP91 ZHX3 ZMYM3 ZMYM4 ZNF106 ZNF148 ZNF280C ZNF318 ZNF319 ZNF337 ZNF366 ZNF394 ZNF442 ZNF443 ZNF462 ZNF469 ZNF491 ZNF512 ZNF512B ZNF518A ZNF518B ZNF532 ZNF598 ZNF616 ZNF644 ZNF670 ZNF707 ZNF710 ZNF804A ZNF804B ZNF846 ZNF92 ZRANB2 ZRANB3 ZSCAN5A

Column: 42004_2025_1717_MOESM12_ESM.xlsx-Table_10-Gene_Name
Genes (44): APEX1 ATR BPTF BRD4 BRPF1 CAMKMT CBX3 CTCF CUL1 CXXC1 DDB2 DNMT1 DOT1L ELF3 EP300 ESR1 EZH1 EZH2 GNL3 HMGB1 HSP90AA1 HSPA1A HSPA8 KAT2B KAT6A KDM4A MTF2 NPM1 NRDE2 PARP1 PHF19 POU5F1 PRDM12 RBBP6 RPS27A SETD1B SETDB1 SMARCA4 STAT3 SUZ12 TP53 TRRAP TUBA8 YY1

Column: 42004_2025_1717_MOESM12_ESM.xlsx-Table_10-STRING_Confirmed_Interactor
Genes (10): CXXC1 DDB2 DNMT1 EZH2 KAT2B KAT6A KMT5A SETDB1 SUZ12 TP53
